Paper: PMC7069405
Gene lists read by software from the paper's tables and supplementary files (Rummagene). Names were converted to human gene symbols, whatever the organism studied; row order is not kept.

Column: peerj-08-8734-s002.csv--Observer_1
Caption: Attention data for Full Demonstration Condition  Click here for additional data file
Genes (7): C2, C3, C4A, C6, C7, C9, SUPT20H

Column: peerj-08-8734-s002.csv--Observer_2; peerj-08-8734-s005.csv--Observer_1
Caption: Attention data for Full Demonstration Condition  Click here for additional data file
Genes (7): C12orf57, C2, C3, C4A, C6, C7, C9

Column: peerj-08-8734-s002.csv--Observer_3
Caption: Attention data for Full Demonstration Condition  Click here for additional data file
Genes (6): C3, C4A, C6, C7, C9, SUPT20H

Column: peerj-08-8734-s002.csv--Observer_4
Caption: Attention data for Full Demonstration Condition  Click here for additional data file
Genes (6): C2, C3, C4A, C6, C7, C9

Column: peerj-08-8734-s005.csv--Observer_2
Caption: Attention data for Ghost Condition  Click here for additional data file
Genes (8): C12orf57, C2, C3, C4A, C6, C7, C9, SUPT20H

Column: peerj-08-8734-s005.csv--Observer_3
Caption: Attention data for Ghost Condition  Click here for additional data file
Genes (9): C12orf57, C2, C3, C4A, C5, C6, C7, C9, SUPT20H

Column: peerj-08-8734-s005.csv--Observer_4
Caption: Attention data for Ghost Condition  Click here for additional data file
Genes (8): C2, C3, C4A, C5, C6, C7, C9, SUPT20H
